Paper: PMC11269137
Gene lists read by software from the paper's tables and supplementary files (Rummagene). Names were converted to human gene symbols, whatever the organism studied; row order is not kept.

Column: fimmu-15-1367958.nxml-Table_1-Gene_name
Genes (5): GAPDH TNFSF14 IL18R1 IL13 TNFSF11

Column: Table_2.xlsx-Table_S2-Unnamed_1
Genes (72): KITLG IL17A CCL19 HGF TNF LIFR GDNF CXCL11 CD5 FGF5 CD244 CCL3 NGF CDCP1 CXCL1 CCL2 FGF19 CSF1 CXCL10 EIF4EBP1 IL2 IL10RB CCL25 IL12B CXCL6 FGF23 IL13 CCL20 DNER SLAMF1 TNFRSF9 IL2RB IL7 MMP10 S100A12 TNFSF12 TNFSF14 CXCL9 CD274 IL18 IL20RA CD40LG IL4 FLT3LG PLAU CXCL5 IL17C STAMBP LIF NTF3 ADA CCL7 CST5 FGF21 IL10RA CX3CL1 CCL13 TSLP CCL28 CCL23 IL10 SULT1A1 SIRT2 CCL8 IL22RA1 OSM TNFSF11 TNFSF10 CD6 IL6 IL5 CCL4
